Paper: PMC13477249
Gene lists read by software from the paper's tables and supplementary files (Rummagene). Names were converted to human gene symbols, whatever the organism studied; row order is not kept.

Column: ADVS-9999-e76803-s001.pdf-4-Marker; ADVS-13-e76803-s001.pdf-4-Marker
Genes (7): CD19, CD4, CD8A, GFAP, ICOS, PECAM1, PTPRC
